Paper: PMC11097437
Source: Rummagene, which extracts columns of genes from supplementary tables. Genes are given as human symbols even where the study used another organism, and not in the table's order.

Column: 12964_2024_1647_MOESM1_ESM.xlsx-Foglio1-Upregulated
Genes (77): ABI3BP ACHE ADAM8 ADAMTS6 AK9 ANK3 ARHGAP27 ATOSB AVIL C4A CARD10 CCDC110 CDH15 CELF6 CFAP70 CILP2 CLEC18A CYP2J2 DDN DNAH1 DUSP8 F5 FAM161B FLACC1 FLG FRMPD1 GTF2IRD2B HPX IGSF5 IKZF2 IL20RB ITIH4 KCND1 KLF13 LCTL LIMCH1 LOC102724250 LTK MAP7 MAST4 MEGF10 MUC20 MYH3 MYPN MYRF NBPF1 NEK10 NHLH1 NLGN3 NMNAT1 NPAS3 PCDH9 PGM2L1 PLGLB2 PTCH2 QRICH2 RCVRN RGR SCN2A SELPLG SEMA3C SH3TC1 SLC23A3 SOCS1 SPTBN5 SRPK3 SULF1 TAGLN TLR9 TRAPPC14 TRPV1 TTYH1 UNC13D ZBTB46 ZDHHC11 ZNF117 ZNF578

Column: 12964_2024_1647_MOESM1_ESM.xlsx-Foglio1-Downregulated
Genes (284): ABCB5 ANLN APOBEC3B APOC2 ARHGAP11A ARHGEF39 ASF1B ASPM ATAD2 ATP10A AURKA AURKB BARD1 BCL2 BIRC5 BLM BRCA1 BRCA2 BRIP1 BUB1 BUB1B C16orf86 C21orf58 CCNA2 CCNB1 CCNB2 CCNE2 CCNF CDC20 CDC25C CDC45 CDC6 CDCA2 CDCA3 CDCA5 CDCA7 CDCA7L CDCA8 CDK1 CDK2 CDKN3 CDT1 CENPA CENPE CENPF CENPH CENPI CENPK CENPM CENPU CENPW CEP152 CEP55 CHAC1 CHEK1 CKAP2 CKAP2L CKS1B CKS2 CLSPN CPXM1 DACT1 DCT DDIAS DEPDC1 DEPDC1B DHFR DIAPH3 DLGAP5 DSCC1 DSN1 DTL E2F1 E2F2 E2F8 ECT2 EFHD1 EME1 ERCC6L ERFE ESCO2 ESPL1 EXO1 FAM111A FAM111B FAM180B FANCC FANCD2 FANCI FBXO43 FBXO5 FIGNL1 FOXM1 GAPDHS GINS1 GINS2 GMNN GTSE1 H1-1 H1-3 H1-5 H2AC11 H2AC12 H2AC13 H2AC14 H2AC15 H2AC16 H2AC17 H2AC20 H2AC21 H2AC4 H2AC6 H2AC8 H2AX H2AZ1 H2BC11 H2BC13 H2BC14 H2BC17 H2BC18 H2BC21 H2BC26 H2BC3 H2BC5 H2BC9 H3C1 H3C10 H3C12 H3C13 H3C2 H3C3 H3C4 H3C7 H3C8 H4C1 H4C2 H4C4 H4C6 H4C9 HASPIN HJURP HLA-DOA HMGB2 HMMR HPDL HROB INCENP KCNJ10 KIF11 KIF14 KIF15 KIF18A KIF18B KIF20A KIF22 KIF23 KIF24 KIF2C KIF4A KIFC1 KNL1 LMNB1 LNP1 MAD2L1 MAT1A MBP MCM10 MCM2 MCM4 MCM7 MELK MIS18BP1 MKI67 MND1 MT2A MTFR2 MYB MYBL2 NCAPD2 NCAPG NCAPG2 NCAPH NDC80 NEDD1 NEIL3 NEK2 NEMP2 NPR1 NPTX1 NPTX2 NPTXR NRGN NRM NUF2 NUP210 NUSAP1 OIP5 OPRD1 ORC1 ORC6 PBK PCLAF PIF1 PIMREG PKMYT1 PLK1 PLK4 POC1A POLA2 PPARGC1A PPP1R14C PRC1 PRDM7 PRIM1 PRIMA1 PRPS2 PRR11 PSMC3IP PSRC1 PTTG1 QDPR RACGAP1 RAD51 RAD51AP1 RAD54L RASD2 RB1 RBM24 RCC2 RDM1 REEP4 RFC3 RFC5 RMI2 RRM1 RRM2 RTKN2 RUMY1 RUMY2 RUMY3 RUMY4 SACK1D SAPCD2 SGO1 SGO2 SHCBP1 SKA1 SKA3 SLC16A6 SLC37A4 SLC5A4 SPAG5 SPATS1 SPC24 SPC25 STIL TACC3 TCF19 TEDC2 TICRR TK1 TMEM248 TMPO TOP2A TP73 TPX2 TRAIP TRIP13 TROAP TSKU TTK UBE2C UBE2T UCP2 UHRF1 VASH2 WDHD1 WDR62 WDR76 ZGRF1 ZNF367 ZNF726 ZNF732 ZWINT

Column: 12964_2024_1647_MOESM4_ESM.xlsx-RNAseq-Unnamed_0
Genes (11): AXL BCL2 BIRC5 CCN2 CCND3 FST NF2 SOX2 TEAD2 TP73 YAP1
